Paper: PMC9700292
Gene lists read by software from the paper's tables and supplementary files (Rummagene). Names were converted to human gene symbols, whatever the organism studied; row order is not kept.

Column: main.pdf-2-Gene_name
Genes (31): NQO1 GSTO1 GSTM2 HMOX1 GSTA2 GSTT1 COL6A1 MMP2 SOD3 SOD2 CAT TIMP3 COL1A2 GAPDH GSTA3 GCLC GSTA4 MMP13 TIMP2 COL4A1 SOD1 NR1I2 COL2A1 COL6A2 AHR COL5A1 MMP9 GCLM MMP7 MMP3 COL6A3
